Source: Rummagene, which extracts columns of genes from supplementary tables. Genes are given as human symbols even where the study used another organism, and not in the table's order.

Genes (8): ATF3, CXCL2, DDIT3, EPAS1, FTH1, JDP2, JUN, TLR4
Column: fcvm-08-663509.nxml--Gene
Caption: were obtained (Figure 3A). The relevant information of all these genes is demonstrated in **Table 1**  Summary of all these differential expressed ferroptosis-related genes in acute myocardial infarction (MI)CXCL2EPAS1JDP2ATF3TLR4FTH1JUNDDIT3

Genes (240): ABCC1, ACO1, ACSF2, ACSL3, ACSL4, ACVR1B, AGPAT3, AIFM2, AKR1C1, AKR1C2, AKR1C3, ALB, ALOX12, ALOX12B, ALOX15, ALOX15B, ALOX5, ALOXE3, ANGPTL7, ANO6, ARRDC3, ASNS, ATF3, ATF4, ATG13, ATG16L1, ATG3, ATG4D, ATG5, ATG7, ATM, ATP5MC3, ATP6V1G2, AURKA, BACH1, BAP1, BECN1, BID, BMAL1, BNIP3, BRD4, CA9, CAPG, CARS1, CAV1, CBS, CD44, CDKN1A, CDKN2A, CDO1, CEBPG, CHAC1, CHMP5, CHMP6, CISD1, CISD2, CS, CXCL2, CYBB, DDIT3, DDIT4, DNAJB6, DPP4, DRD4, DRD5, DUOX1, DUOX2, DUSP1, EGFR, EGLN2, EIF2AK4, EIF2S1, ELAVL1, EMC2, ENPP2, EPAS1, FADS2, FANCD2, FBXW7, FH, FLT3, FTH1, FTL, FTMT, G6PD, GABARAPL1, GABARAPL2, GABPB1, GCH1, GCLC, GDF15, GLS2, GOT1, GPT2, GPX2, GPX4, HAMP, HAVCR1, HBA1, HELLS, HERPUD1, HIC1, HIF1A, HILPDA, HMGB1, HMOX1, HNF4A, HRAS, HSD17B11, HSF1, HSPA5, HSPB1, IDH1, IFNG, IL33, IL6, IREB2, ISCU, JDP2, JUN, KEAP1, KLHL24, KRAS, LAMP2, LONP1, LPCAT3, LPIN1, LURAP1L, MAFG, MAP1LC3A, MAP3K5, MAPK1, MAPK14, MAPK3, MAPK8, MAPK9, MIOX, MT1G, MT3, MTDH, MTOR, MUC1, MYB, NCF2, NCOA4, NF2, NFE2L2, NFS1, NGB, NNMT, NOS2, NOX1, NOX3, NOX4, NOX5, NQO1, NRAS, OTUB1, OXSR1, PANX1, PCK2, PEBP1, PGD, PHKG2, PIK3CA, PLIN2, PLIN4, PML, PRDX1, PRDX6, PRKAA1, PRKAA2, PROM2, PSAT1, PTGS2, RB1, RELA, RGS4, RIPK1, RPL8, RRM2, SAT1, SCD, SCP2, SELENOS, SESN2, SETD1B, SIRT1, SLC1A4, SLC1A5, SLC2A1, SLC2A12, SLC2A14, SLC2A3, SLC2A6, SLC2A8, SLC38A1, SLC3A2, SLC40A1, SLC7A11, SLC7A5, SNX4, SOCS1, SP1, SQSTM1, SRC, SRXN1, STAT3, STEAP3, STMN1, TF, TFAP2C, TFR2, TFRC, TGFBR1, TLR4, TMBIM4, TNFAIP3, TP53, TP63, TRIB3, TSC22D3, TUBE1, TXNIP, TXNRD1, UBC, ULK1, ULK2, VDAC2, VEGFA, VLDLR, WIPI1, WIPI2, XBP1, YWHAE, YY1AP1, ZEB1, ZFP36, ZFP69B, ZNF419
Column: Table_1.docx-0-Gene_Symbol
Caption: (15–18) was referenced for proofreading and completion. All the ferroptosis-related genes are provided in **Supplementary Table 1**  Click here for additional data file

Paper: PMC8274450
